Paper: PMC8499611
Source: Rummagene, which extracts columns of genes from supplementary tables. Genes are given as human symbols even where the study used another organism, and not in the table's order.

Column: 13256_2021_Article_3113.nxml--Gene
Caption: years prior, the patient had experienced a very similar clinical and radiological picture (Table **2**)  Genetic variantsSTAT1PSMD2CFIPCDH18SNX9DOCKSGAS6FANCIP2RX5SBNO2SLC44A2
Genes (10): CFI, FANCI, GAS6, P2RX5, PCDH18, PSMD2, SBNO2, SLC44A2, SNX9, STAT1
